Paper: PMC5651247
Gene lists read by software from the paper's tables and supplementary files (Rummagene). Names were converted to human gene symbols, whatever the organism studied; row order is not kept.

Column: Data_Sheet_1.docx-1-Complement
Caption: Click here for additional data file
Genes (22): C3, C5, C6, C7, C8A, C8B, C8G, C9, CD46, CD55, CD59, CFB, CFD, CFH, CFHR1, CFHR2, CFHR3, CFHR4, CFHR5, CFI, CFP, SERPING1

Column: Data_Sheet_1.docx-1-Other
Caption: Click here for additional data file
Genes (5): ADAMTS13, DGKE, MMACHC, PLG, THBD
